Gene lists read by software from the paper's tables and supplementary files (Rummagene). Names were converted to human gene symbols, whatever the organism studied; row order is not kept.

Genes (374): ABCA9 ABLIM3 ABTB2 ADAMDEC1 ADAR ADM AHNAK2 AIM2 AKT3 ALDH1A1 ALYREF AMPH ANGPTL1 ANKFY1 ANKRD22 ANXA2R APOBEC3G APOL1 APOL2 APOL3 APOL6 AQP9 ARG2 ARHGAP17 ARHGEF3 ATF3 ATP10D B2M B4GALT5 BAG1 BATF2 BCL2L14 BCL3 BIRC3 BLVRA BLZF1 BMAL1 BST2 BTN3A3 BUB1 C1S C4orf33 CASP1 CASP7 CCDC92 CCL19 CCL2 CCL4 CCL5 CCL8 CCNA1 CCND3 CCR1 CD163 CD274 CD38 CD69 CD74 CD80 CD9 CDK17 CDK18 CDKN1A CEACAM1 CEBPD CES1 CFB CHMP5 CLCN5 CLEC2B CLEC4A CLEC4D CNP COMMD3 COXFA4L3 CPT1A CREB3L3 CRP CRY1 CSRNP1 CTCFL CX3CL1 CXCL10 CXCL11 CXCL9 CYP1B1 CYTH1 DCP1A DDIT4 DDX3X DDX60 DEFB1 DEPP1 DHX58 DTX3L DUSP5 DYNLT1 EHD4 EIF2AK2 EIF3L ELF1 ENPP1 EPAS1 EPSTI1 ERLIN1 ETV6 ETV7 EXT1 FAM241A FBXO6 FCGR1A FFAR2 FKBP5 FLT1 FNDC3B FNDC4 FUT4 FZD5 G6PC1 GAK GALNT2 GBP1 GBP2 GBP3 GBP4 GBP5 GCA GCH1 GEM GJA4 GK GLRX GMPR GPATCH11 GPX2 GTPBP2 GZMB HEG1 HERC5 HERC6 HES4 HESX1 HK2 HLA-C HLA-E HLA-F HLA-G HPSE HSH2D HSPA6 IDO1 IFI16 IFI27 IFI30 IFI35 IFI44 IFI44L IFI6 IFIH1 IFIT1 IFIT2 IFIT3 IFIT5 IFITM1 IFITM2 IFITM3 IFNGR1 IFNLR1 IGFBP2 IL15 IL15RA IL17RB IL1R1 IL1RN IL6ST IMPA2 IRF1 IRF2 IRF7 IRF9 ISG15 ISG20 JADE2 JUNB KIAA0040 LAMP3 LAP3 LEPR LGALS3 LGALS9 LGMN LIPA LMO2 LRG1 LY6E MAB21L2 MAFB MAFF MAP3K14 MAP3K5 MASTL MAX MCL1 MCUB MICB MKX MOV10 MS4A4A MSR1 MT1F MT1H MT1M MTHFD2L MVB12B MX1 MX2 MYD88 MYOF N4BP1 NAPA NCF1 NCOA3 NDC80 NEURL3 NFIL3 NMI NOD2 NOS2 NPAS2 NRN1 NT5C3A NUP50 OAS1 OAS2 OAS3 OASL ODC1 OGFR OPTN P2RY6 PABPC4 PADI2 PAK3 PARP10 PARP12 PDGFRL PDK1 PFKFB3 PI4K2B PIM3 PLAAT4 PLEKHA4 PLSCR1 PMAIP1 PML PMM2 PNPT1 PNRC1 PPM1K PRAME PRKD2 PSMB8 PSMB9 PTMA PUS1 PXK RAB27A RASGEF1B RASSF4 RBCK1 RBM25 RBM43 RETREG1 RGS1 RIGI RIPK2 RNASE4 RNF19B RNF213 RNF24 RPL22 RTCB RTP4 S100A8 SAA1 SAMD4A SAMD9L SAMHD1 SAT1 SCARB2 SCO2 SECTM1 SERPINB9 SERPINE1 SERPING1 SIGLEC1 SIRPA SLC15A3 SLC16A1 SLC1A1 SLC25A28 SLC25A30 SLFN12 SMAD3 SNN SOCS1 SOCS2 SP100 SP110 SPATS2L SPSB1 SPTLC2 SQLE SSBP3 STAP1 STARD5 STAT1 STAT2 STAT3 STEAP4 SUN2 TAGAP TAP1 TAP2 TBX3 TCF7L2 TDRD7 TENT5A TENT5C TFEC TGFB1 THBD TIMP1 TLK2 TLR3 TLR7 TMEM255A TMEM268 TMEM51 TNFAIP3 TNFAIP6 TNFRSF10A TNFSF10 TNFSF13B TNK2 TRAFD1 TREX1 TRIM14 TRIM21 TRIM25 TRIM34 TRIM38 TRIM5 TRIM56 TXNIP TYMP UBA7 UBE2L6 ULK4 UNC93B1 UPP2 USP18 VAMP5 VEGFC VMP1 WARS1 WHAMM XAF1 YBX3 ZBP1 ZBTB21 ZC3HAV1 ZNF107 ZNF385B
Column: ppat.1008844.s009.xlsx-Sheet1-GeneName; ppat.1008844.s009.xlsx-Sheet1-GeneName_1; ppat.1008844.s009.xlsx-Sheet1-GeneName_2; ppat.1008844.s009.xlsx-Sheet1-GeneName_3
Caption: screen (The data from the primary replication screen is shown in S1A–S1C Fig and **S1 Table**)  Percentage inhibition of virus replication for ISG screens.Primary fibroblast cells (WT) or IRF3 KO fibroblast cells were transduced with a human arrayed ISG lentivirus expression library and infected with TB40E-GFP at an MOI of three, two days post transduction. GFP expression levels were measured seven days post infection (D7) by plate fluorometry and supernatant transferred to untransduced primary fibroblast cells to measure virus production (R4). GFP expression determined as a percentage of the plate average. Two independent screens were performed (A and B).(XLSX)  Click here for additional data file

Paper: PMC7498042
